Gene lists read by software from the paper's tables and supplementary files (Rummagene). Names were converted to human gene symbols, whatever the organism studied; row order is not kept.

Genes (88): ABHD17C ADGRG4 ANKRA2 ARL14 ASH2L ATP1B3 ATP5MC2 CARD10 CASP1 CCR4 CEP57L1 CGRRF1 CLEC11A COL6A1 COL9A1 CUTA CYP4F3 DERL2 DUSP18 EDC3 EIF3E ELF3 ELMO2 EMG1 ETV5 FANCB FBRS FNTB FOXH1 FOXS1 FUCA2 GASK1B GOT1 GPR25 GPRC5B GPS1 GRIP2 HAAO HELZ2 IRF1 ITGA1 KEAP1 KHDC3L LIX1 LRRC61 LSR LTBP3 LY96 MAST1 MEF2A MID1IP1 MYNN NAIF1 NDST3 NDUFA7 NRN1 OAS1 PAX7 PLEK POLR2G PPCDC PPP4C PRKAB1 PTDSS2 RCN3 RPS6KC1 RTL8A S100P SCN1A SCYL3 SH2B2 SLC28A3 SLC41A3 SPATS1 STK40 SUPT6H SUSD4 SYNC SYT11 TANGO2 TESK2 TGIF1 TICRR TMEM132E TMEM156 VASH2 WRAP53 ZNF207
Column: 41592_2017_BFnmeth4326_MOESM2_ESM.xlsx-Sheet1-Unnamed_2
Caption: are linked by queries to String DB33 and visualized in Cytoscape34 (Supplementary Note and **Supplementary Table 1**)  Supplementary Table 1Genes linked to the elongated cell phenotype in IDR. (XLSX 21 kb)

Genes (151): ABHD17C ABLIM3 ACTB ACTL6A ACTL7B ACTRT1 ADGRG4 ANKRA2 ANLN ANXA2 ARAP1 ARAP3 ARHGAP15 ARHGAP26 ARHGAP28 ARHGEF39 ARL14 ARPC5L ASH2L ASPM ATP1B3 ATP5MC2 BCR CAPZA3 CARD10 CASP1 CCR4 CDC42 CDC42BPA CDC42EP4 CEACAM5 CEP57L1 CGRRF1 CIT CLEC11A COL6A1 COL9A1 CTNNA3 CYBB CYP4F3 DERL2 DMD DSTN DUSP18 EDC3 EIF3E ELF3 ELMO2 EMG1 EPB41L1 ETV5 FANCB FAXC FBRS FLII FLNA FMNL1 FNTB FOXH1 FOXS1 FUCA2 GASK1B GOT1 GPR25 GPRC5B GPS1 GRIP2 HAAO HELZ2 IFNA8 IRF1 ITGA1 KEAP1 KHDC3L LASP1 LIX1 LRRC61 LSR LTBP3 LY96 MAST1 MED30 MEF2A MID1IP1 MYH4 MYH7 MYH9 MYNN MYO1F NAIF1 NDST3 NDUFA7 NRN1 NUPR1 OAS1 PARVA PARVG PAX7 PIP5K1C PKN2 PLEK PLXNB1 POLR2G PPCDC PPP4C PRKAB1 PTDSS2 PTK2 PTPN21 RAC1 RACGAP1 RASD1 RCN3 RGPD5 RHOA RHOC RPS6KC1 RRAS2 RTL8A S100P SCIN SCN1A SCYL3 SH2B2 SLC28A3 SLC41A3 SMTN SPATS1 SPTBN1 SPTBN4 SPTBN5 STK40 SUPT16H SUPT6H SUSD4 SVIL SYNC SYT11 TANGO2 TESK2 TGIF1 TICRR TMEM132E TMEM156 TNNI2 TRIO VASH2 VAV1 WDR1 WRAP53 ZNF207
Column: 41592_2017_BFnmeth4326_MOESM2_ESM.xlsx-Sheet1-Unnamed_3

Genes (197): ABHD17C ABLIM3 ACTB ACTL6A ACTL7B ACTRT1 ADGRG4 ANKRA2 ANLN ANXA2 AP1G1 AP1G2 ARAP1 ARAP3 ARHGAP15 ARHGAP26 ARHGAP28 ARHGEF39 ARL14 ARPC5L ASH2L ASPM ATP1B3 ATP5MC2 BCR BRMS1 BRMS1L CAPZA3 CARD10 CASP1 CCR4 CDC42 CDC42BPA CDC42EP4 CEACAM5 CEP57L1 CGRRF1 CIT CLEC11A COL6A1 COL9A1 CTNNA3 CXXC1 CYBB CYP4F3 DERL2 DMD DNAJB12 DNAJB14 DSTN DTL DUSP18 EDC3 EFL1 EIF3E ELF3 ELMO2 ELP4 ELP6 EMG1 EPB41L1 ETFA ETV5 FANCB FAXC FBRS FLII FLNA FMNL1 FNTB FOXH1 FOXS1 FUCA2 GASK1B GOT1 GPR25 GPRC5B GPS1 GRIP2 HAAO HELZ2 IFNA8 ING2 ING3 ING4 ING5 IPO5 IRF1 ITGA1 KEAP1 KHDC3L KTI12 LASP1 LIX1 LRRC61 LSR LTBP3 LY96 MAST1 MED18 MED20 MED30 MEF2A MID1IP1 MRE11 MYH4 MYH7 MYH9 MYNN MYO1F NAIF1 NDST3 NDUFA7 NRN1 NUPR1 OAS1 PAF1 PARVA PARVG PAX7 PHF12 PIP5K1C PKN2 PLEK PLXNB1 POLR2G PPCDC PPP4C PRKAB1 PTDSS2 PTK2 PTPA PTPN21 RAC1 RACGAP1 RAD50 RAD51B RAD51D RANBP6 RASD1 RBBP5 RBBP8 RCN3 RGPD5 RHOA RHOC RNF20 RNF40 RPAP2 RPS6KC1 RRAS2 RTL8A S100P SCIN SCN1A SCYL3 SEC23A SEC23B SEC61B SETD1A SETD1B SH2B2 SLC28A3 SLC41A3 SMTN SPATS1 SPTBN1 SPTBN4 SPTBN5 STIP1 STK40 SUDS3 SUPT16H SUPT6H SUSD4 SVIL SYNC SYT11 TANGO2 TESK2 TGIF1 TICRR TMEM132E TMEM156 TNNI2 TRIO TRNAU1AP VASH2 VAV1 VPS16 VPS18 WDHD1 WDR1 WDR43 WRAP53 XPR1 ZNF207
Column: 41592_2017_BFnmeth4326_MOESM2_ESM.xlsx-Sheet1-Unnamed_4

Genes (200): ABHD17C ABLIM3 ACTB ACTL6A ACTL7B ACTRT1 ADGRG4 ANKRA2 ANLN ANXA2 AP1G1 AP1G2 ARAP1 ARAP3 ARHGAP15 ARHGAP26 ARHGAP27 ARHGAP28 ARHGEF39 ARL14 ARPC5L ASH2L ASPM ATP1B3 ATP5MC2 BCR BRMS1 BRMS1L CAPZA3 CARD10 CASP1 CCR4 CDC42 CDC42BPA CDC42EP4 CEACAM5 CEACAM7 CEP57L1 CGRRF1 CIT CLEC11A COL6A1 COL9A1 CTNNA3 CUTA CXXC1 CYBB CYFIP1 CYP4F3 DERL2 DMD DNAJB12 DNAJB14 DSTN DTL DUSP18 EDC3 EIF3E ELF3 ELMO2 ELP4 ELP6 EMG1 EPB41L1 ETFA ETV5 FANCB FAXC FBRS FLII FLNA FMNL1 FNTB FOXH1 FOXS1 FUCA2 GASK1B GOT1 GPR25 GPRC5B GPS1 GRIP2 HAAO HELZ2 IFNA8 ING2 ING3 ING4 ING5 IPO5 IRF1 ITGA1 KEAP1 KHDC3L KTI12 LASP1 LIX1 LRRC61 LSR LTBP3 LY96 MAST1 MED18 MED20 MED30 MEF2A MID1IP1 MRE11 MYH4 MYH7 MYH9 MYNN MYO1F NAIF1 NDST3 NDUFA7 NRN1 NUPR1 OAS1 PAF1 PARVA PARVG PAX7 PHF12 PIP5K1C PKN2 PLEK PLXNB1 POLR2G PPCDC PPP4C PRKAB1 PTDSS2 PTK2 PTPA PTPN21 RAC1 RACGAP1 RAD50 RAD51B RAD51D RANBP6 RASD1 RBBP5 RBBP8 RCN3 RGPD5 RHOA RHOC RNF20 RNF40 RPAP2 RPS6KC1 RRAS2 RTL8A S100P SCIN SCN1A SCYL3 SEC23A SEC23B SEC61B SETD1A SETD1B SH2B2 SLC28A3 SLC41A3 SMTN SPATS1 SPTBN1 SPTBN4 SPTBN5 STIP1 STK40 SUDS3 SUPT16H SUPT6H SUSD4 SVIL SYNC SYT11 TANGO2 TESK2 TGIF1 TICRR TMEM132E TMEM156 TNNI2 TRIO TRNAU1AP VASH2 VAV1 VPS16 VPS18 WDHD1 WDR1 WDR43 WRAP53 XPR1 ZNF207
Column: 41592_2017_BFnmeth4326_MOESM2_ESM.xlsx-Sheet1-Unnamed_5

Paper: PMC5536224
